Paper: PMC12154092
Gene lists read by software from the paper's tables and supplementary files (Rummagene). Names were converted to human gene symbols, whatever the organism studied; row order is not kept.

Column: ijms-26-05033.nxml-Table_2-Gene
Genes (5): HSD17B13 GCKR MBOAT7 TM6SF2 PNPLA3
